Gene lists read by software from the paper's tables and supplementary files (Rummagene). Names were converted to human gene symbols, whatever the organism studied; row order is not kept.

Genes (5): ATM, NF1, NRAS, GNAQ, AR
Column: 10-1055-s-0045-1809664.nxml-Table_1-Gene

Paper: PMC12196566
